Paper: PMC8099152
Gene lists read by software from the paper's tables and supplementary files (Rummagene). Names were converted to human gene symbols, whatever the organism studied; row order is not kept.

Column: Table_5.XLSX-removed_gene_list_for_CD138-AL035696_3
Caption: Genes removed in the gene selection step. Tab 1, CD138+ cells; Tab 2, CD138– cells  Click here for additional data file
Genes (134): SCARB2 ALDH3A1 ABCC11 SLC24A4 NCBP2L CYP21A2 C8orf88 LILRA4 NFKBIZ SLC26A7 ITPKA FAM3D TMEM63C PITX2 TLX2 RCAN2 HOXA9 RAB40A TMEM169 HLA-DOA NOXRED1 SLA2 CNN1 OGDHL CACHD1 GSTP1 SLAMF1 EBF1 FNTB TEX35 TYRP1 SPMIP8 ACTRT3 SLC22A9 RND3 ASPA ENKUR SLC27A2 KIRREL3 DNTT PSTPIP1 DEGS2 NPY PERP KCNN1 TMEM121 PTPRH HLA-B HLF PTHLH HBB HBA1 PROC SCGB3A1 ADRB1 HBZ DNAAF1 AJM1 RASGRP3 ENHO SMIM36 HBD ZGLP1 CFAP57 HBM MYCN CFAP91 EPHA5 PTPRD GUCY1B1 SULT2B1 CD58 LAPTM4B SLC25A18 TEX13A CSF2RB SMIM10L2A SYT4 KCNK1 HSPB1 SCNN1D CRX POPDC3 CLEC4G MROH9 KLF6 AKAP5 CFAP184 HMX2 TNFRSF4 BIRC3 PLEK RASD2 EDN1 PKDCC RBMXL2 TNFRSF8 AHNAK NEXN ERG EGLN2 SPINT2 RGL4 CELSR1 DACH2 ABLIM2 GPR161 MYB AMT SRRM5 IGLL5 PIM3 LCN6 HBA2 C5orf58 KLF14 IRF8 TTC6 MB21D2 EMID1 PRR5L C9orf152 SLC6A4 S100A5 HBG1 LTB RNF133 SLC2A14 VEGFD FOXA1 HCAR1 TMEM232 RASGRP1 PPM1J

Column: Table_5.XLSX-removed_gene_list_for_CD138--LINC01781
Caption: Genes removed in the gene selection step. Tab 1, CD138+ cells; Tab 2, CD138– cells  Click here for additional data file
Genes (333): DNMT1 SLC2A1 NCOA4 ZWINT HBA2 MT-ND2 TUBG1 TMCC2 XBP1 FXYD5 GYPB H4C3 EIF2S2 FKBP11 METAP2 TOP2A HIGD1A PCNA SLC38A5 SLC4A1 TK1 FECH DYNC2I2 BCAP29 CCNB2 CKS1B CENPW EIF2AK1 CENPF DCUN1D1 CPEB4 CDCA4 PSMD2 CTSE TUBB JCHAIN HAGH GYPE SSR4 BNIP3L QPCT MACIR OAT BTG1 AKR1C3 MGST3 MIMS2 CKS2 HGF KLF1 TSPAN17 IL40 MZT1 RAN RFESD HLA-C DLGAP5 BSG H2AZ1 H2AC20 GFI1B IDH2 EIF1AY SMIM1 MYL4 DHFR ZNF451 RNF5 UROD VBP1 ABCB10 CA3 PTMS CRLS1 PCLAF IFIT1B KCNH2 FBXO7 EPRS1 TMPO TRIM58 HMGN5 ANP32E SPC24 RHAG RETN ESCO2 SMIM5 CA1 HBM AGR2 ARL6IP1 UCP2 CENPN CBX3 HBG1 DEK PRDX6 TFDP2 TUBA1B CENPK DDT CCNA2 HMBS AP2S1 NFE2 TMOD1 CCNB1 RBBP4 AMMECR1 NAA50 HEMGN PTTG1 PLPP5 MKI67 CCND1 PRDX4 MDK DCAF12 PCMT1 SNRPG JUN DPM2 SELENBP1 IFI27 SEC11C TPGS2 ARL6IP6 SNX3 IGLL5 TXNL1 BIRC5 DNAJC9 SMC4 RPA3 ARID5B BOLA3 DHRS13 HTRA2 HMGB3 RANBP1 FBXO5 GLRX5 NME4 YWHAH HAT1 RAD23A MBOAT2 SPAG4 ALAS2 DCAF11 PPME1 EIF3J CD59 CR1L TCEA1 TMEM14C KMT5A PRDX2 TRIB1 TFR2 MPC2 JAZF1 PMAIP1 MCM7 PARVB PDZK1IP1 NUSAP1 PHLDA1 RPIA CAT HSP90AA1 SLC25A39 HMGB1 FGFR1OP2 SNCA ANP32B UROS PRDM1 SOX6 H1-0 DCK SRI TALDO1 HLA-B HERPUD1 TYMS NAP1L4 AP2M1 ANK1 NUDT1 AP2B1 HLA-A DYNLL1 UBE2T FKBP2 HBD CALM2 GABARAPL2 ARF4 TROAP DAAM1 EPOR LYL1 LGALS3 GMNN HLA-E DNAJA4 HBZ TLCD4 BLVRB UBAC1 MT-CO2 SPCS1 CDK1 SELENOM SLIRP STOM MT-ND4 C8orf88 CDC27 ATP5IF1 CKAP2 KEL VRK1 TPM1 CPOX NUCB2 ADD2 ATP5MF PELI1 HMGN2 PA2G4 USP15 STRADB YBX1 ASF1A ST6GALNAC4 CENPU CMAS CYBA MINPP1 PSMD9 TMEM14B ANKRD28 DERL3 RBX1 ACKR1 GCLM E2F4 RFC3 TRIM10 MPP1 CDC20 CYB5A STMP1 ACP1 VDAC3 CARHSP1 AQP1 LEPROT CCT2 PIGQ FAM178B UBE2C TANGO2 HMMR TFDP1 LBR SMC2 DMTN MAD2L1 DUT CCL3 RMI2 SLC25A37 RPL10 TESC REXO2 HBB TNFRSF17 APOC1 EPB42 CD36 CHPT1 AHSP SPTA1 TMPRSS9 CTHRC1 PRC1 KRTCAP2 TUBB2A HEBP1 RHCE RRM2 MAP2K3 CITED2 SLBP HDAC2 YBX3 SYNGR1 TFRC RNF187 FCRL5 CDKN3 MZB1 CA2 TUBB4B SLC1A5 GATA1 PDCD10 TSPO2 ALAD RPL13 CISD2 PARPBP GFUS NARF HCST GYPA HBA1 NFIA TPD52 HBQ1 SNX22 CCDC34 TPX2 ACSL6 HMGB2 HNRNPAB GYPC SKA2 NUDT4
